Source: Rummagene, which extracts columns of genes from supplementary tables. Genes are given as human symbols even where the study used another organism, and not in the table's order.

Genes (21): CYRIB, ID1, RPL10, RPL14, RPL18, RPL21, RPL22, RPL23, RPL24, RPL26, RPL27, RPL28, RPL29, RPL32, RPL34, RPL35, RPL36, RPL37, RPL38, RPL39, UBA52
Column: v1.xml-Table_9-Unnamed_0

Paper: PMC13609042
